Gene lists read by software from the paper's tables and supplementary files (Rummagene). Names were converted to human gene symbols, whatever the organism studied; row order is not kept.

Genes (20): CNKSR2, DLG3, DLG4, DLGAP1, DLGAP2, GRIA1, GRM1, GRM5, NLGN1, NLGN2, NLGN3, NLGN4X, NRXN2, NRXN3, SHANK1, SHANK2, SNAP25, SNRPN, STX1A, STXBP1
Column: 41598_2020_Article_78654.nxml--Top_20_genes_by_average_degree
Caption: epilepsy- or autism- specific genes (Fig. S4). Therefore, within our two prioritized modules, modules **3**  Highest centrality genes in module 6DLG4SNAP25GRIA1GRM5SHANK1SNRPNCHD8FMR1DLG1GRIK5GRM1CNKSR2HCFC1USP9XSTX1ASTXBP1SYT1GDI1CDKL5NLGN2

Genes (20): CDKL5, CHD8, CNKSR2, DLG1, DLG4, FMR1, GDI1, GRIA1, GRIK5, GRM1, GRM5, HCFC1, NLGN2, SHANK1, SNAP25, SNRPN, STX1A, STXBP1, SYT1, USP9X
Column: 41598_2020_Article_78654.nxml--Top_20_genes_by_average_BC

Genes (5): CELF4, DGKD, HECW2, NRG3, ZMYND8
Column: 41598_2020_78654_MOESM3_ESM.xlsx-S3_WES_multiplex_modules_detail-Epilepsy_4_genes
Caption: distribution of these subgroups within the 14 largest multiplex modules are shown in Fig. **S2**  Supplementary Information 3

Genes (6): DEPDC5, EEF1A2, KMT2E, NR3C2, PCCB, TRAF7
Column: 41598_2020_78654_MOESM3_ESM.xlsx-S3_WES_multiplex_modules_detail-Autism_S_genes
Caption: distribution of these subgroups within the 14 largest multiplex modules are shown in Fig. **S2**  Supplementary Information 3

Paper: PMC7806931
